Paper: PMC8872627
Gene lists read by software from the paper's tables and supplementary files (Rummagene). Names were converted to human gene symbols, whatever the organism studied; row order is not kept.

Column: genes-13-00377.nxml--Gene_Name
Caption: number of differentially expressed genes identified by each method with FDR < 0.01, and **Table A2**  p-values and FDR for the top 20 differentially expressed genes. The list of genes is ranked by the p-values from the combined test for both the Gaussian and binomial parts under the TMM modelGaussianp-ValueTMSB15AMEX3ASPARCL1CLUIL6STCRYABALDOCOSBPL1AHTRA1PRNPTSPYL2BHLHE41CD24NEUROD6ADD3BCL11ASLC6A1NR3C1NEUROD2ALCAM
Genes (20): ALDOC MEX3A BCL11A NEUROD6 TMSB15A OSBPL1A NR3C1 PRNP SLC6A1 BHLHE41 TSPYL2 CLU CD24 CRYAB NEUROD2 ALCAM HTRA1 IL6ST ADD3 SPARCL1
